Paper: PMC11807979
Source: Rummagene, which extracts columns of genes from supplementary tables. Genes are given as human symbols even where the study used another organism, and not in the table's order.

Column: Data_Sheet_1.docx-4-Number_of_genera
Genes (10): ATP5PF, CD80, ENPP3, F10, F2, F5, NDUFA2, NDUFA5, NDUFA6, PLEKHM1
